Paper: PMC9389715
Gene lists read by software from the paper's tables and supplementary files (Rummagene). Names were converted to human gene symbols, whatever the organism studied; row order is not kept.

Column: 13046_2022_2466_MOESM1_ESM.xlsx-Table_S4-Table_S4_Primers_for_amplification_of_indicated_genes
Caption: GC and the corresponding noncancerous tissue samples (2**1**)  Additional file 1: Table S1. Characteristics of GC patients for circARID1A measurement. Table S2. SiRNAs sequences. Table S3. Probes for RNA-FISH. Table S4. Primers for amplification of indicated genes. Table S5. Probes for RNA pull-down. Table S6. Probes targeting circARID1A for TMA. Table S7. RBPs list. Table S8. Differential expression genes in STAD of the TCGA database. Table S9. CircRNAs interacting with IGF2BP3 in SGC7901 cells (Top 20). Table S10. Characteristics of GC patients for TMA. Table S11. Downregulated genes evaluated by RNA-seq in SGC7901 cells following circARID1A knockdown. Table S12. RNAs interacting with IGF2BP3 in SGC7901 cells evaluated by RIP-seq (Top 20)
Genes (5): GAPDH, IGF2BP3, ARID1A, IFITM3, SLC7A5

Column: 13046_2022_2466_MOESM1_ESM.xlsx-Table_S7-Table_S7_RBPs_list
Genes (1529): RRBP1, KPNB1, DDX20, LRRFIP1, PNN, ZC3HC1, RBMY1A1, HINT3, CNP, TRUB2, MRM3, MKRN3, EIF2AK4, SRPK2, RANBP6, SNIP1, ABT1, ZCCHC13, HNRNPM, SMNDC1, PRPF40B, RBFOX3, SRRT, RPUSD2, C11orf68, THOC5, RPS21, RPS29, RPS18, RBM20, FASTKD3, LARS1, EXOSC9, ZCCHC24, INTS9, XPO7, HNRNPH1, MRPL54, ACIN1, TSR2, MECP2, GEMIN7, AFF4, PRPF3, SCAF11, HNRNPL, ZC3H3, KHDRBS2, RNASEH1, ANGEL2, TRA2A, RBMXL2, DDX27, FAU, RPS4X, SNRNP200, RPUSD1, KHDRBS3, MRM2, SRRM2, BMS1, PRKDC, RRP8, AKAP8, DAP3, AFF3, NSUN4, SNU13, NANOS1, CWC27, STN1, PLRG1, TDRD3, AAR2, CLK3, DIS3L, RNASE10, EIF3E, SRRM4, SRP54, TENT5A, MRPL35, TUT1, SMG7, DNMT3B, SUPT5H, PSIP1, CPSF2, KHDC1L, REXO1, GTF3A, EIF5A2, LARP6, TOE1, RPL30, PPP1R8, EIF3CL, PABPC4L, NXF3, MOV10, SMAD4, RIGI, DKC1, HNRNPU, NUDT21, CNOT1, SKIC8, NOB1, NOL9, SRSF10, EIF2A, RBM5, SNRPF, PWP2, ZGPAT, CSDE1, BRIX1, MRPS16, DAZ4, EIF4H, PABPC5, TLR8, ATXN1L, RPL13, CDC5L, CTU1, NUDT16, SNUPN, DZIP3, GPATCH8, PAPOLB, ZC3H6, SHQ1, CNOT4, NUCLEOLIN, PIWIL3, HNRNPUL1, RPL7A, SERBP1, LSM12, AARSD1, SF3B6, RRS1, EIF1, APOBEC1, SETD1A, PRPF38B, PARN, NMD3, KAT8, PHF5A, ZNF239, EIF3I, MTHFSD, SRP72, PRORP, DHX34, APEX1, TIAL1, HNRNPK, API5, ZNF326, NUP42, BUD13, DHX16, MRPS14, RPL17, PCBP3, CEBPZ, RPL23A, EDC3, TARS1, DAZ1, HNRNPC, U2SURP, CPSF1, PRPF18, FUBP3, NSUN7, THOC1, MARS2, SECISBP2L, DARS2, MRTO4, POP4, UPF3A, MRPS7, URM1, CHERP, UBAP2, RBM17, IFIT1B, RANBP17, UNKL, MRPL34, DAZ2, PRPF39, NOL11, FXR2, RPLP0, RPL26, TDRD6, RBM42, FRG1, RBM8A, RPP30, EIF3B, INTS8, RPP25L, MAEL, PPAN, SNRNP70, SRP68, MRPS18B, NOC2L, PTCD2, DHX35, RAVER1, RNF113A, RBM6, MBNL2, RPSA, PIWIL1, INTS7, RPL36A, RBM3, DDX1, PATL2, RIDA, FASTK, DDX43, HNRNPUL2, RPL26L1, NANOS3, GSPT2, CSTF2, PSMA6, PIWIL4, MRPL19, SYNCRIP, EIF2B1, ADAR, EIF2S3, RC3H1, DDX23, FUBP1, HNRNPA1L2, CARS1, TRMT5, HABP4, RPS27A, LRRC47, SRSF4, SMAD1, REXO2, NOL12, EXOSC6, IPO13, PABPC1L, UTP20, BICC1, NOP2, NYNRIN, TNRC6B, RPL41, MATR3, EIF4G2, MTPAP, THUMPD2, RIOK3, RPUSD4, EIF2B5, ANG, THUMPD3, MRPS30, RNF17, TRMT61A, EEF1AKMT2, RBM15B, CPSF6, DHX9, ERN1, EXOSC3, MRPL27, FXR1, RBM11, CCDC59, ACO1, EFTUD2, PUS7, OAS1, ERI3, LSM11, ZCCHC17, PNPT1, RNASE6, DHX36, CNOT7, XPO4, TDRD9, MSL3, FASTKD4, RPL9, ZMAT5, SRSF9, PABPN1L, CARS2, CSTF1, TEFM, EEFSEC, DHX30, PCF11, MEX3B, MRPS34, NONO, BCDIN3D, NPM1, TRMT2A, TSR1, RTCB, CCNT1, UTP18, RAN, TDRD7, PABPC1L2B, HENMT1, RCL1, HNRNPCL1, PNO1, MTIF3, RPL13A, CDC40, SNRNP35, POP5, RPS20, SSB, ANKRD17, DHX29, DDX5, ZNFX1, RNASEK, ZNF638, YBX1, RALYL, ZC3H8, CELF6, MTERF4, LENG9, ZFP36L2, POLR2K, RBMY1B, RPS9, RPL27A, ENDOG, SPATS2, PRDX1, MRPL11, EEF1G, ELAVL4, MRPL57, SRSF5, DIS3, NSA2, EXOG, INTS5, SND1, TRMT10A, PABPC1L2A, UPF3B, POLR1G, EIF2AK2, EIF4B, PUM2, RAVER2, SURF6, RSL1D1, PTRHD1, DDX54, PABPC4, SECISBP2, GFM2, MTG1, NXT2, ZC3HAV1L, SLTM, DIMT1, TDRKH, INTS6, ZC3H11A, MEPCE, NPM3, SCAF8, L1TD1, TRMT13, SF3B2, MRPL37, HELZ, PHAX, DRG2, ZCRB1, DNMT1, TENT2, RPLP1, ZC3H14, G3BP2, HNRNPH3, FARSB, RBMX, METTL5, LARP1, RPL18A, CCAR2, PAIP2B, PIN4, IGF2BP2, RPL37A, DND1, RPS3A, QTRT2, DDX28, APOBEC2, AFF2, RRP1, ZNF473, C1QBP, MCTS1, POLR2G, DNAJC17, MRPL24, ZC3HAV1, HNRNPA3, ISG20L2, NGDN, RPS8, TRIM71, LARP4B, SRSF6, NOL10, QKI, RPL4, ZC3H4, NARS1, TFB2M, SIDT1, RBM12, SNRPD1, NKRF, MRPL43, KHDRBS1, TRMT61B, ERI2, FYTTD1, SMN1, MRPS2, RPP38, TRMT44, BOLL, SAMD4A, UTP3, NXF2B, MTREX, USP10, POLR1E, ZCCHC14, HELZ2, CELF5, EIF3M, ADAD1, MRPL46, GTF2F1, RBM15, MRPL15, LSM6, HARS1, SPEN, SETD1B, RBFOX2, AIMP1, CELF2, RPL10, UTP15, DROSHA, POP1, TERT, THOC2, MRPL50, EIF4ENIF1, RBMX2, TRMT112, PARP1, MRPL48, POLR2F, LSG1, SLIRP, DDX21, EIF2S3B, SRSF12, FAM120A, MRPL20, YTHDC1, RNASE1, DUSP11, PARK7, NOP53, RNMT, CELF3, ZC3H15, CDK9, TCERG1, MVP, RPL18, CMSS1, DUS1L, DDX46, C2orf15, MRRF, LSM14B, PUS7L, RBM46, PCBP2, EIF1AX, RPL38, INTS11, AIMP2, UBA52, TRMT11, TYW2, RPL23, FASTKD5, RPL22, THG1L, TSNAX, RPS10, RBM47, RPL14, EIF3C, UBA1, SUPV3L1, LCMT2, EIF5B, NOP14, XRN1, MRPL45, FASTKD2, MRPL1, GNL2, EARS2, TXNL4A, NUFIP1, EIF4A1, RANBP2, ZC3H18, PAN3, TUT4, RBMS1, MRPL44, RPS25, SF3A3, POLR2A, GTPBP4, RPL35A, FAM120B, SCAF4, SUZ12, AGO3, NR0B1, FBL, CSTF2T, TRMT1L, CNOT10, RPL39, MTO1, DBR1, EIF3H, TRUB1, DHX33, DDX55, QRSL1, MOV10L1, DCAF13, KARS1, APOBEC4, PLD6, HTATSF1, MRPL36, LSM1, PTCD3, PABPN1, STRBP, EXOSC8, ZC3H12D, TRPT1, MTRF1, TPR, WDR83, RNF113B, SETX, ISG20, EXOSC10, SMG8, UTP11, MRPL13, GNL3L, RBM10, DDX56, POLR2J3, EIF5A, MRPL2, C1D, PABPC1, SNRPB2, SMG6, SMG9, SMG1, SMAD5, SRSF1, MRPS17, TNPO2, CAVIN1, EIF5, AGO4, ENDOU, PRPF8, RBPMS2, SART1, ELAVL2, XPO1, RBM19, RNASEH2C, DZIP1L, WARS2, HNRNPA2B1, LAS1L, GEMIN6, SNRPD2, DHX32, DDX24, MAGOHB, DHX15, TOP3B, SIDT2, ADAT2, PABPC3, CD2BP2, RBM24, RPL12, TARS2, ESRP2, RBMY1E, MRPL21, NOL6, NOC4L, SNRPD3, ESS2, SBDS, ZNF598, BAZ2A, RBM27, EIF3G, RNASE2, RPLP2, EIF2B2, FMR1, ZCCHC9, SUPT4H1, IFIT2, RNASE8, RPP21, ELAC2, FIP1L1, PDCD11, RPP14, DHX40, EIF2B4, DDX25, TOP1, IMP4, DIS3L2, GATC, TTF2, ZC3H10, EIF4G3, GEMIN5, EIF4A3, WDR46, RBMXL3, RPS2, CPEB3, IPO7, TRNAU1AP, NIFK, MRPL28, DYNC1H1, ZNF106, CPSF7, DNAAF2, ANGEL1, NSUN3, MSI2, ZNF385A, SNRNP40, RSL24D1, INTS3, TRMT10C, EIF4E, RNASE4, ANKHD1, EEF1A2, MRPL30, DDX17, FAM120C, ZMAT3, SF3A1, U2AF1, TRMT10B, MRPL52, IPO11, KHNYN, MRPL42, EWSR1, ELAC1, RPL19, PRR3, SMAD9, FUS, EXOSC1, RP9, SUPT6H, NOP56, TAF9, PSTK, IGF2BP1, UTP14C, MAZ, EIF1AY, GFM1, CNOT2, RNASEL, FTSJ1, XRCC6, RO60, EIF2B3, RPS19BP1, PPIL3, SNRPE, SLBP, ERAL1, METTL3, RBM39, PUS1, XPOT, RPS15A, YBX3, HNRNPF, NOC3L, ARL6IP4, POLR2J, IFIT5, SUGP1, TEX13A, RPS4Y2, ZNHIT6, HNRNPLL, HNRNPA0, RPS27L, AZGP1, EIF2S2, LONP1, USB1, NPM2, DDX39A, MRPS22, PUF60, CTIF, RPL21, RPS13, DAZAP1, METTL1, PRPF19, PURB, TRMT1, TRIT1, DHX58, UNK, ZCCHC7, PTBP1, SNRPG, MRPL47, DDX60, SRSF11, INTS2, GUF1, RBMXL1, YRDC, TDRD10, CNOT6, RBM4B, SRRM1, SCAF1, GTPBP3, LUZP4, NXF2, KHDC1, GLE1, EPRS1, RPL24, TDRD12, TENT4B, NUTF2, SF3B4, MBNL1, CCNT2, ERN2, SPOUT1, GEMIN2, SRSF8, LSM2, BCLAF3, SLU7, RBM41, PPARGC1A, SNRPA1, SAFB2, MRPS23, IGHMBP2, SNW1, SNRPB, TENT4A, RPL31, XPO5, LRPPRC, EZH2, XPO6, TFAM, RBFOX1, NUDT16L1, IPO9, RPL7L1, LIN28B, PRPF4, NUFIP2, ADAD2, EIF6, RNPS1, HNRNPA1, AQR, RBM38, DDX51, DCPS, MRPL33, NCBP3, DDX49, EIF1B, PDE12, ZFP36L1, CPSF4L, NOLC1, METTL25B, PUSL1, INTS6L, RPS12, RPS23, USP39, LSM5, POLDIP3, RNASEH2B, NOP58, AUH, KGD4, CMTR1, PUS10, PRIM1, SF3B5, ZMAT2, NOP9, EIF3J, MRM1, YARS1, LRRFIP2, MKRN2, RNH1, TRIM21, TSLIG3A, EMG1, NAF1, RBM28, IARS2, YTHDF3, RPL15, MRPL53, NOP16, RARS2, POLR2D, RTCA, BZW1, RDM1, EEF2, CIRBP, POLRMT, SRP19, ALYREF, PTCD1, PDCD4, POLR2H, UHMK1, DCP1B, HEXIM1, FBLL1, MRPS18A, U2AF2, ZCCHC2, DGCR8, GRSF1, CNOT6L, RPL37, DICER1, NOP10, RPS3, SYMPK, SEPSECS, AARS1, PRP4K, ESF1, PQBP1, PAN2, CPEB1, POLR2I, PRPF38A, SNRNP27, WBP4, CELF1, PTGES3, TSEN2, RPS5, UPF2, RUVBL1, TNRC6A, DDX50, DUS3L, CPSF3, MRPS27, RAE1, ZNF579, DDX39B, RBM25, RPL34, SFPQ, PPIE, PPRC1, NOM1, ILF2, RRP1B, TNPO3, TRMU, NELFE, EIF1AD, PSMA1, RBBP6, MRPS21, RPL29, SNRPC, CSDC2, YARS2, RNPC3, AFF1, MRPS9, GATB, NOL7, SPATS2L, RRP15, PSPC1, RUVBL2, EIF3A, REXO4, TRIM25, TSN, ELAVL1, UBTF, LSM3, NOCT, ZCCHC8, DDX10, ATXN2, BZW2, EXOSC4, PIH1D1, INTS12, RPL10A, RPS14, DEK, STRAP, EIF2AK1, MRPL14, TNPO1, ZFP36, RPL36AL, IPO4, DHX57, PUM3, RBMS3, N4BP1, MRPL12, TEP1, TLR3, PARP12, HNRNPAB, SMG5, MRPS18C, PCBP4, DDX4, APOBEC3H, IPO8, SRSF2, DUS4L, RBMY1F, YTHDF1, ZC3H12C, MRPL10, TDRD5, HEATR1, CPEB4, TYW5, FTO, SAMHD1, NCBP1, DDX42, GPATCH1, RBM45, NAA38, MEX3C, SNRNP48, TXNL4B, LSM7, MPHOSPH6, RNASEH2A, RNASE9, NAT10, WDR5, EIF2S1, NSUN2, MTRFR, PARP4, LSM4, ETF1, KIN, NSUN6, GRWD1, ZRANB2, RPS24, FARSA, PNLDC1, TLR7, KHSRP, SNRPN, MRPS28, NCBP2L, WRAP53, ENOX1, MRPL38, MRPL39, NCBP2, EIF4A2, MRPL4, PDCD7, DDX3X, DCP2, CCDC86, XAB2, EXOSC5, WARS1, EIF5AL1, RBM14, ZC3H7B, KRR1, RPP40, AGO2, TST, SRRM3, MAGOH, AKAP17A, GSPT1, SREK1, DDX31, MRPS5, YTHDC2, DDX47, NOA1, DCP1A, IREB2, CAPRIN1, TRDMT1, CRNKL1, ZFR2, NFX1, NANOS2, RPS4Y1, MRPL3, MRPL58, TRNT1, PRPF6, RBMY1J, SSU72, EXOSC7, ADAT1, SYF2, IGF2BP3, CALR, IMP3, PATL1, APTX, CELF4, PHRF1, RPS26, RPL6, JAKMIP1, FARS2, GTPBP2, YBX2, DDX59, TSFM, PRKRA, PNRC2, GEMIN4, INTS10, EEF1D, RPL8, DDX19B, MRPS26, SART3, RBM12B, URB1, CANX, SFSWAP, MRPS11, ATXN2L, RC3H2, LUC7L, RPS19, CWF19L2, SMAD3, EEF2K, APOBEC3G, SRSF7, PCBP1, TIPARP, RBM23, RNASE13, DYNLL1, MRPL51, LARP7, WDR12, VARS1, RNASE11, U2AF1L4, CWC15, EIF2AK3, DAZL, CNBP, RNASE12, TARDBP, SMAD6, DDX19A, DDX6, UBAP2L, RRP7A, RPL32, NSUN5, TSLIG3B, SMAD2, CLASRP, MARF1, RAMAC, BRCA1, HBS1L, CNOT8, SF3A2, PURG, OAS3, CNOT9, MRPL23, PURA, DRG1, R3HDM1, PARS2, EEF1E1, ENDOV, NHP2, SRPRA, RBM22, XRN2, TYW1, DDX3Y, ISY1, PAPOLA, PEG10, SUB1, POLR2E, URB2, ZFC3H1, PAPOLG, EIF4G1, ASCC1, AEN, MRPL55, THOC3, ZFR, STAU1, RPL5, RPUSD3, RPL39L, PPIL4, SF3B3, A1CF, RPL7, TARBP2, POLR2B, CPEB2, MYEF2, RPL3L, RPS17, CTU2, TFIP11, ATXN1, ZNF768, STAU2, RIOK1, IARS1, BAZ2B, ELAVL3, DALRD3, EIF3K, PTRH2, METTL2A, PRPF40A, RPP25, RARS1, TDRD15, ENOX2, ZC3H12B, EBNA1BP2, EIF3D, SARS2, PES1, CALR3, ZNF622, ZC3H12A, FASTKD1, MRPS31, EIF4E3, SRBD1, MRPS6, RBMS2, DNAJC21, TSEN15, PPIH, MRPL32, CPSF4, HARS2, PTRH1, ALKBH1, DDX52, EIF3L, PTBP3, WDR43, UTP23, TBL3, RIOK2, TIA1, RPL3, DDX18, PA2G4, CSTF3, ALKBH5, NXF1, RPS28, NSRP1, TSR3, GTPBP1, WDR36, TARS3, METTL14, EXOSC2, DDX60L, FDXACB1, PTGES3L-AARSD1, TUT7, MRPL40, RBM34, CLP1, MRPS24, AGO1, SAMD4B, TYW3, IFIT3, RNGTT, MIF4GD, SON, TFB1M, SF1, SLC4A1AP, MRPL9, LARS2, RBM33, WDR4, MTRF1L, ILF3, RPS6, EEF1A1, CLK4, EIF2D, ABCE1, TSEN54, PIH1D2, DZIP1, GTPBP10, VARS2, RBPMS, CNOT11, NUP153, TUFM, TRMT2B, DQX1, MRPS10, THOC6, NOL3, NOVA1, PPP1R10, IFIT1, UTP14A, LARP1B, CDK5RAP1, ESRP1, MRPL22, G3BP1, ARHGEF28, RPS27, BOP1, GPKOW, AGFG1, HNRNPR, INTS4, TSEN34, RSRC1, MRPL18, YTHDF2, CACTIN, FTSJ3, TDRD1, RALY, ALKBH8, LUC7L2, PUM1, ABCF1, TGS1, RBM4, PIWIL2, LUC7L3, SAP18, MRPL41, MKRN1, RPS7, PRPF31, BCLAF1, DARS1, EXO1, LSM10, RBM48, POLR2J2, NXT1, AKAP1, POP7, RPS16, CLK2, RBM44, AARS2, METTL2B, GCFC2, ZC3H7A, EIF4E1B, RTL3, NOL8, DHX8, ERI1, EED, MRPL17, RBM18, PAIP2, MBNL3, MEX3D, GNL1, WDR3, APOBEC3F, SNRNP25, RPL27, SNRPA, MTIF2, RPL11, CWC25, ZRSR2, RNASE7, CARHSP1, RBM43, OAS2, RPL28, HNRNPD, CLK1, PTBP2, SWT1, REPIN1, BYSL, SF3B1, ADARB2, POLR2L, RPL22L1, MRPS15, DAZ3, MRPL49, SRP9, THUMPD1, SRP14, MRPS25, PELO, LSM14A, LARP4, RRP36, DXO, GAR1, TNRC6C, TSLIG3C, CWC22, MEX3A, RBMY1D, NIP7, RPS15, IFIH1, ASH1L, LIN28A, CWF19L1, CASC3, UPF1, PUS3, RPF2, RRP12, PAIP1, R3HCC1, PYM1, SRA1, MPHOSPH10, SKIC2, RNASE3, RBM26, DDX53, MRPL16, NARS2, AKAP8L, CNOT3, TARBP1, BARD1, RNASET2, EIF4E2, IPO5, ZCCHC3, RRP9, CHTOP, THOC7, HNRNPDL, TCOF1, RPF1, SMN2, SETD7, R3HCC1L, ZC3H13, DHX38, MSI1, RPL10L, THRAP3, CCAR1, ADARB1, RPL35, GAPDH, GNL3, SRFBP1, DDX41, CRYZ, PPWD1, DNAAF6, DNTTIP2, RPL36, SUGP2, CMTR2, FCF1, SARNP, RPS11, RBM7, CAPRIN2, FBXO17, MAK16, SMAD7, SRSF3, INTS1, SAFB, GEMIN8, OASL, TRMT6, HNRNPH2, TAF15, R3HDM2, DUS2, HDLBP, NOVA2, DENR, TRA2B, MRPS33, PINX1, HEXIM2, DHX37, MRPS12, MRPS35, UTP6, PPARGC1B, RTF1, EDC4, ADAT3, GPATCH4, TRIM56, EEF1B2, ZNF346, QTRT1, MTFMT

Column: 13046_2022_2466_MOESM1_ESM.xlsx-Table_S11-Table_S11_Downregulated_genes_evaluated_by_RNA-seq_in_SGC7901_cells_following_circARID1A_knockdown
Genes (940): SPATA13, PKNOX1, ARID1A, NEGR1, AVEN, PERM1, ZNF816, SF3A2, GAREM1, TRAF4, IFT70B, PDK2, SIRPA, P4HA3, PDE2A, METTL2B, GOLGA8A, PTOV1, DCBLD1, LGALSL, CALD1, OS9, RBM8A, SH3RF1, P2RX1, MAP3K13, ALPG, UTP14C, NR4A2, BCKDK, PDE4A, EIF4EBP1, DRGX, SMIM11, GJB2, ADAM12, CEBPA, MLLT1, PLAC1, CA13, BET1, STS, RDH10, ADM5, THRA, ANKRD24, G6PC3, MICALL1, NKRF, BARX1, VEPH1, NHSL3, HNRNPA3, RAB8A, PSCA, OSGEPL1, IGSF10, KIF26A, ARHGAP1, TRAF3IP2, TMEM131L, CRACD, COL5A1, LARP4B, DARS2, BMAL2, EEIG1, TLCD5, FAM9B, TYRP1, HNRNPH3, YDJC, WASL, HNRNPUL1, ADAMTSL5, HSPB7, CES2, LUZP2, SLC25A43, EMP3, SH3GL2, ASAH2B, FGD1, SYNE3, CDKN2B, RPL41, NT5DC2, MUC5B, MKI67, MCCC2, CFAP410, USP2, IL33R, MGLL, SCAMP4, RASGEF1B, GSS, SACK1F, CYP39A1, PTPRB, ECSIT, FZD10, YBX2, ELL2, HGSNAT, MOGS, MMP24, DENND2B, GTF3C5, PTK2, REEP6, GRK5, TRIM56, ATP1B3, HGH1, TMEM101, YLPM1, IFITM3, MYH14, ZNF440, MCU, NINL, ANKRD49, ALG3, PACS1, CPE, DIRAS1, SYNC, TNS1, ENTREP3, SLC10A3, MYADM, FRAT1, FBXW8, CDKAL1, FUBP3, GSK3A, HOXB5, ZNF219, USF2, ITPK1, BMP2, MEIS1, GNAO1, FOSL1, TUFM, DVL2, CMBL, POLD2, GJD3, MARK2, UPK3B, MCAM, PRDX2, DEMA1, CD274, PGBD2, CACNA1C, IMMP2L, RPL29, NANOS1, FOXF2, ETNK2, WASF2, NID1, HNRNPA0, TP53I13, MED11, EEF1AKMT3, RPL37, SHANK2, SLC9A1, EHD4, CPED1, KCTD12, ADGRL2, SCNN1A, ZNF362, DYSF, F8A3, VPS39, ZNF253, RCN3, ACE2, ZNF496, SYT17, CHST13, SLC9B2, SERPINB5, MLXIP, SPC24, ADCK1, GLI3, ZNF703, SELENOP, HARBI1, HPS4, GBF1, SPATA25, PLEC, METTL21A, TIMP2, SLC26A9, NPR3, MAML3, LGR6, OTOG, TRPC1, ZBED8, AMDHD1, KIAA1143, RIN3, ZNF34, DEGS1, GEN1, KCNQ1, C11orf24, MYDGF, LCP1, CDKN2C, BMP6, PCED1A, WASF1, ENTPD1, SIX5, ACTN4, MICAL2, SLFN5, EEF2KMT, CD82, RAPGEF1, EDN1, NPY4R, PAQR4, RIMS4, SF3A1, POLR1G, YIF1B, SF3B4, SLC25A39, HCN2, PEA15, SLC16A13, PTGES, MT2A, MAL2, TEX264, PPP6R1, RPS19BP1, IL2RB, DUSP19, SLC30A6, ECHDC3, ZP3, EME1, ANGEL1, ADAMTSL4, ELAPOR1, C1QTNF1, THEM6, SREBF1, GATAD2A, PUDP, CDH2, CDH1, WDR20, CDH24, POM121, MPZL2, RIMBP3, MRPL17, CLCN7, SAYSD1, FSD1L, ARPC4, SRCAP, UAP1L1, NDUFA1, SFXN3, SEC31B, PSMB5, TMT1A, GAREM2, TOX3, PER3, PTP4A1, FAM111B, TMT1B, KRT8, TUSC1, OGFRL1, RCN1, CARD6, SLC17A9, CDCA7L, EREG, USP39, SLC25A23, INPP5J, KLHL26, NPRL3, PITX1, HDDC3, DNAJC22, RAB26, ABL1, PCDHA8, HLA-C, MBD6, SRP9, VPS26C, NCCRP1, BNC2, ZNF562, DENND2D, SLC35C1, NOL6, BBLN, HNF4A, TMEM214, EXOG, SAMD4B, BACE1, SLC71A1, BCL9, ZNF791, DKK1, SNAI2, HPS6, CHST10, RBP4, ENTPD5, VAMP2, PRXL2B, TM4SF19, FOXF1, IRAK1, SERPINH1, CYB5R5, BCL2, HNRNPA1L3, GPR87, TOMM6, GALNT3, S100A6, SMOX, LRRC20, SH2D2A, IMPDH2, PRPS2, LGALS9B, PAICS, EPS8L3, SINHCAF, C4BPA, MED24, PYGO1, UGT1A8, FA2H, AMIGO2, CASTOR1, C19orf53, SLC52A3, PRR5L, ITPRIPL2, FOXC1, GPR176, ALPP, MRPL34, CENPM, SLC25A36, MED19, PTBP1, DNAAF19, P2RX3, PLPP5, ARHGEF5, GNPDA1, CDC26, CCDC71L, CFAP54, ZNF548, NEIL2, ZNF41, RPS9, ASS1, TMCO6, UBAP2, CBFA2T3, DAZAP1, HNRNPA1, TOR2A, ZKSCAN8, PEX10, RSL1D1, MAOB, STK26, LTO1, ADCY5, CDC42SE2, NFIC, DIAPH1, PCDH7, CHST6, NCOA6, TSPAN12, TNFSF12, PLP2, SERTAD4, NETO2, BET1L, POLR3D, TMEM259, CPM, ZC3H10, RAC2, NDUFA7, LHPP, CCNK, C1orf50, LIMS1, TMC5, FBRS, TNS4, SLC12A5, PHLDB2, ZFTA, ETHE1, CRABP2, SMIM12, NUCB1, SLC13A4, ZNF607, TRABD2A, ADAMTS14, DROSHA, ZNF3, ZNF292, FOXQ1, NME6, UBFD1, ATRIP, FOSL2, ARAF, BIRC7, C9orf85, DPH1, TCTN2, ZC3H12A, FSTL4, RGS2, CARD16, BAMBI, RAPGEF3, RPS17, OAS2, FAM131A, MRFAP1, ZNF747, HNMT, ZNF488, MYL6B, SLC29A3, DHRS11, UMAD1, SIRT5, ATP6V0E1, SLC6A19, SPTLC3, TEKTIP1, RPP25, SUMF2, KREMEN1, MLLT3, SH3D19, DNPH1, WBP11, MAVS, PSD4, TAPBP, MON1B, ZNF672, GPATCH2L, PRSS23, FAM227A, SH2B1, EFNB2, ADGRG1, PCDHGA1, PHETA2, TSPAN13, DMAC2L, CLTCL1, FBF1, TLR4, THG1L, THTPA, TLE2, ZDHHC8, CCDC177, PSKH1, SHLD1, CHPF, ADGRA3, ERC1, RNF138, SYDE1, ZNF775, EPB41, PCBD2, TAF6, ARL6IP6, UBE2V1, GLUL, LRRC73, ZNF629, CHMP3, POLA1, PTMS, SSC4D, ADAMTS5, ACTR2, RHOF, NCOA1, MXD4, ZNF529, CETN2, MMP7, PPARA, PAK4, SMG7, UBE2Q1, PTMA, IQANK1, CUEDC2, HSPA12A, RERG, TBX3, PRICKLE3, ZNF75A, CIDEB, GALK1, ADAM15, NFE2, CARMIL2, EBP, SLC35H1, FKBP2, GPER1, RPS3, B3GNT3, HOXD9, TNFRSF1B, R3HDM1, FUNDC2, ANK1, PRR19, KHDRBS3, IRS1, SELENON, IFNGR2, GSG1L2, FAM120B, TPD52, PALM, PYROXD2, STAC, TNFAIP2, ILF3, CLSPN, SIPA1, TSPAN8, CNGB1, CKMT1B, SH3BP4, RASSF9, NONO, TKFC, ABCD1, HSD11B2, RASSF5, SIPA1L3, LRP1, EPN1, GLI2, RNF4, SLC44A1, VAMP1, PNPLA2, UVSSA, RASGEF1C, MTCH2, LPXN, MNS1, KIAA1217, FABP3, LIX1L, FNTB, PNMA2, KANK4, PROSER3, METTL25B, CHAC2, FZD8, NPTX1, BICRA, SFN, NAV2, LMO7, ARMC6, RABGEF1, ALDH18A1, TRIB3, OSTC, SLX4, COMMD5, UNC5B, TSPAN18, NOG, HSPA2, ARL8B, SOX9, S1PR1, ABCG2, TAB2, KIF3C, TMEM47, FKBP5, ZC3H12D, TPBGL, TRAPPC1, SLC25A6, SCIN, PXN, PHLDB1, BAZ2A, EEF1G, EEIG2, TPGS2, ENG, ZFP62, RPS26, NDUFA11, LOC122455342, CDRT4, HECTD3, LDAH, ZNF585B, HIPK2, CSDC2, BCL9L, PCLAF, MECOM, BDKRB2, TGM2, EFEMP1, ZC3H6, DLL4, PALS2, ZMAT5, ERGIC1, FURIN, NXPH4, PACRGL, FHL1, ZNF581, NACC1, MOB3A, KANSL1L, FGF12, FSTL3, SLC3A2, JUP, THNSL1, ZBTB7C, IL7R, POLDIP2, RILPL2, CABLES2, FMC1-LUC7L2, MPP1, DIO2, FAIM, SRM, HMGN3, METTL1, EIF4A1, CDH19, MARCHF8, BEST1, DCPH1, FJX1, LDLRAP1, WIPF1, SHARPIN, LRRC34, ISY1, DLK2, TMEM268, HTR1D, PLEKHA4, LXN, C21orf58, CACNA2D1, NCBP2, NBPF3, CLU, HPDL, PML, CDCA7, SH3PXD2B, HOXD8, AIRE, TOPORS, KCTD2, TTLL5, ADPRH, RARG, PIGS, OAF, PPP2R1A, MRM1, SERPINE1, ABI3BP, XPNPEP3, RSRP1, NADK2, CLTRN, IL1R1, TMEM231, ZNF573, NCOR2, MYLK3, TINAGL1, NCAPD2, VANGL1, SERPINE2, IL11, GRIN3B, FOXL1, HTR6, IFT70A, OLAH, MAZ, NFATC1, NCS1, CITED4, DCAKD, S100A16, DMAC2, CREB3L2, ABHD14B, PPFIBP2, SMPD4, ABLIM3, CSTF2T, AREG, SLC6A9, LNP1, PIGV, DHFR, ZNF512, NLRX1, GPRC5A, COX6B2, ARPIN, MOSPD3, THAP2, ANKRD29, SNRPD2, CNKSR1, SYTL4, MLX, CPNE2, RBM15B, CRB2, TNFRSF6B, AFAP1L1, MEGF9, STK4, TCTN3, LRP4, DMTN, RAP1GAP, NPTXR, FLYWCH2, DAG1, CSF1R, UNC13D, RBMS2, ZNF513, PCSK5, ZNF619, NR6A1, SULF2, APOBEC3C, CTXN1, CDK2AP1, KCNJ16, COL8A2, SLC25A38, VDR, TTC12, UHRF1, TP53I11, CFAP126, AOX1, TCOF1, SLC35F6, MARCHF1, TMEM182, PHLDA1, LMAN1, HIC1, CRACDL, SEMA5A, PYCR1, FBXL16, EIF3F, TNIP1, ZNF860, SPATA2, STX6, AKT1, MARVELD1, EN1, ANKMY1, NRP2, MT1F, WIPF2, TMSB4X, TPRA1, SETD6, ARHGAP18, NME2, H6PD, ZNF469, MIEN1, TCEA1, KCTD14, KIAA0040, DDA1, ZNF514, TNFRSF11B, NPNT, MTNAP1, FAAP24, TIMP3, KANK2, TMEM154, NAV1, FAM219B, MAPK4, GOLGA6L9, MED20, PRAG1, MUC17, SOCS6, FOXC2, LRP3, HEMK1, ANPEP, TTI1, THBD, MED12L, PPP1R3G, P3H2, HOXA9, SHISA5, GTPBP1, CCDC142, TNFRSF21, PLLP, SLC35F2, HAL, AGPAT1, NDE1, CCDC33, CSRP1, TRIM21, ZNF385A, ALPI, CNTD1, MATN2, DYNLT2, EPHX1, SLC7A5, GGACT, WDR13, GVQW3, RBAK, ESPN, NECAB1, LRRK1, PPARD, CDH5, RASD2, TOMM5, RASD1, LDAF1, NR4A1, IFI44, LGI3, TMEM25, RYR2, ETFBKMT, QRICH1, RPS25, NFIX, SH3TC2, C6orf132, LMTK1, PRR13, MUC1, METTL15, ALPL, EFR3B, OLR1, ZNF580, BAX, GCLM, GLTPD2, CELSR2, VGF, TNS2, DGKH, HNRNPD, ZNF525, MBNL3, MRPL30, HES2, DUS4L, GAS2L1, RPL7A, PEG10, BCL7B, MXD1, SUV39H1, CCDC120, NKX3-2

Column: 13046_2022_2466_MOESM1_ESM.xlsx-Table_S11-Unnamed_1
Genes (939): HIC1, LMO7, CABLES2, SH3GL2, ISY1, BCL9L, PNPLA2, MNS1, ZNF607, RPS17, ADAM12, ZC3H12D, TTLL5, DYNLT2, TRAPPC1, GOLGA6L9, MPP1, UHRF1, MRPL34, PPFIBP2, SOCS6, ADCK1, TAB2, MCAM, ITPK1, DENND2D, PCDHA8, ADGRG1, FBXW8, CCNK, KIAA1217, OLR1, SIPA1L3, TMEM131L, CEBPA, ENTREP3, IGSF10, RNF4, INPP5J, MKI67, TPGS2, NPRL3, THTPA, TOPORS, CCDC71L, ADGRA3, GSG1L2, GCLM, METTL2B, AVEN, PAQR4, SLC35F2, TUSC1, RASSF9, GJD3, FMC1-LUC7L2, CDKN2C, TMSB4X, LPXN, TUFM, HARBI1, EBP, CFAP410, FJX1, POM121, UTP14C, ZP3, PML, FOSL2, SF3A1, CDH2, GNPDA1, TMEM268, GBF1, SERPINB5, AIRE, BBLN, PDE2A, EPHX1, RILPL2, HNRNPH3, AFAP1L1, G6PC3, ACE2, NFIX, METTL21A, MUC5B, NEIL2, ARPIN, WDR20, EEF1G, KCNJ16, ZNF292, CELSR2, TNFAIP2, CRABP2, GEN1, SHANK2, ZNF41, CDH24, SYNC, CBFA2T3, PHLDB1, FSTL4, COL5A1, RABGEF1, DIO2, ZBED8, CDH19, CDCA7L, ZNF585B, PLP2, ASAH2B, PSMB5, SETD6, PLEKHA4, NCCRP1, SRCAP, SERPINH1, C19orf53, DROSHA, RPP25, OS9, WASL, NME6, SF3A2, RCN3, TMCO6, ADCY5, DLK2, PCBD2, HCN2, FZD8, CFAP54, PER3, PDK2, GSS, EMP3, SLFN5, PRSS23, KANK2, ARL6IP6, NINL, MAL2, MBD6, C6orf132, THNSL1, FAIM, CHPF, TGM2, RPS19BP1, TIMP3, ZNF548, PTPRB, EIF4EBP1, AOX1, EEIG1, GLTPD2, KCTD2, THRA, JUP, ARHGAP18, METTL1, FGF12, EPS8L3, RBAK, CPM, RPL7A, PPARA, CUEDC2, ADPRH, IL11, NKX3-2, STX6, SLC29A3, DNPH1, UMAD1, DAG1, LGR6, GAREM1, ALPL, CASTOR1, MXD1, CKMT1B, BMAL2, BCL9, SNAI2, NANOS1, COX6B2, SPATA2, PHETA2, RDH10, ZNF362, TAPBP, PRPS2, PHLDB2, NDUFA7, ALG3, PHLDA1, NACC1, ZNF496, XPNPEP3, PPARD, SNRPD2, MPZL2, OGFRL1, FBXL16, EFR3B, ZNF703, ABL1, IFT70A, TPD52, SRM, GPRC5A, MXD4, BAZ2A, C4BPA, KCNQ1, MECOM, HNMT, MUC1, PTBP1, ACTR2, SUMF2, CTXN1, S100A6, KHDRBS3, CES2, HNRNPD, DCAKD, YLPM1, PACRGL, VGF, ERC1, CACNA2D1, NDUFA1, DARS2, TRIM56, ZNF580, ARMC6, STK26, CRB2, SREBF1, QRICH1, GPER1, UBE2Q1, SULF2, GPR176, PYGO1, SHLD1, RASD1, SYTL4, TNFSF12, LXN, LRRK1, ZNF75A, GAREM2, TSPAN12, VANGL1, DAZAP1, ANPEP, HNF4A, MYADM, USP39, SELENON, SSC4D, UGT1A8, PNMA2, TRIB3, OTOG, CYB5R5, ARPC4, ENG, TPRA1, SPATA13, IL2RB, ARHGEF5, TRAF4, DMAC2L, PACS1, PKNOX1, WBP11, PUDP, TSPAN18, PYCR1, CDH1, VEPH1, THEM6, ANKRD24, SLC25A39, HNRNPA0, SH3TC2, ZNF525, ADAMTS5, TLE2, TRPC1, DEGS1, ZNF34, EFNB2, MLLT1, RSRP1, ZC3H12A, TBX3, EEIG2, SF3B4, FUBP3, BAX, CD274, PTGES, SIRPA, HNRNPUL1, LARP4B, RNF138, PPP1R3G, SH3D19, KANSL1L, DHRS11, SYDE1, RHOF, KRT8, PRR5L, TMEM25, IFI44, IL1R1, BMP6, ADAMTSL5, EDN1, SFN, NAV2, TSPAN13, SPTLC3, C1orf50, FKBP2, SCAMP4, CREB3L2, SERPINE1, SH3PXD2B, CSDC2, MEGF9, HLA-C, COL8A2, RASD2, BCL7B, NCBP2, SLC71A1, CRACD, PXN, TYRP1, RIN3, SLC25A38, HSD11B2, PYROXD2, TCOF1, SLC35C1, DENND2B, TIMP2, ALPI, RBMS2, DYSF, NKRF, KCTD12, UPK3B, MED11, DGKH, CLCN7, CHAC2, DPH1, ECHDC3, NPTXR, EIF3F, PAK4, RBM8A, CRACDL, SLX4, TNFRSF1B, PRAG1, GALK1, SLC12A5, KCTD14, GLI2, MRPL17, ALDH18A1, ZNF791, EPB41, ELL2, H6PD, CCDC120, HNRNPA3, HTR6, TRAF3IP2, USP2, BAMBI, RPL41, LHPP, F8A3, ZNF513, DIRAS1, LGALSL, ZBTB7C, SINHCAF, NR4A1, MOB3A, KIF26A, CDKN2B, PCLAF, ACTN4, PLAC1, PPP2R1A, ZNF747, VAMP2, ZNF488, LRRC34, HSPB7, CLSPN, HEMK1, EME1, EN1, FOXC1, SCIN, RAC2, NHSL3, PGBD2, GVQW3, HOXB5, DRGX, MOGS, FKBP5, ZNF775, AMIGO2, GOLGA8A, SERPINE2, SUV39H1, RIMS4, ECSIT, KIAA0040, PDE4A, GTPBP1, CNTD1, MED24, KIF3C, REEP6, MMP7, ZNF672, FA2H, THBD, MOSPD3, PTP4A1, OLAH, EEF1AKMT3, MYL6B, SLC9B2, RERG, BACE1, GLUL, HOXD9, NPR3, ARL8B, RAPGEF1, HAL, SLC9A1, TRIM21, UNC5B, EPN1, METTL15, PCDH7, ZNF3, CDC42SE2, ZKSCAN8, PSKH1, SMG7, C21orf58, KLHL26, FABP3, EFEMP1, FAAP24, CD82, UBFD1, RSL1D1, RAB8A, NFATC1, LRRC73, STAC, PRR19, CSF1R, CYP39A1, ANKRD29, PIGS, THG1L, SLC6A19, SMIM11, UNC13D, SLC26A9, COMMD5, S1PR1, NCOA1, SLC30A6, MARVELD1, FAM9B, NCS1, IMPDH2, CSTF2T, PCSK5, TMEM182, BCKDK, SLC44A1, ALPP, STK4, SIRT5, DMAC2, CDRT4, ALPG, ETFBKMT, CPNE2, NECAB1, RGS2, TEKTIP1, LMTK1, BET1L, HGH1, C9orf85, BMP2, ZNF469, OAS2, SLC17A9, CPED1, SHISA5, MED20, CDKAL1, GNAO1, CIDEB, TEX264, TTC12, RBM15B, TTI1, HNRNPA1, ENTPD1, DNAAF19, WIPF1, PEX10, HPS4, FZD10, NUCB1, GLI3, POLR3D, WASF1, HSPA2, TKFC, FGD1, NFIC, SH3RF1, SAYSD1, RASGEF1C, NAV1, FUNDC2, ARHGAP1, CARMIL2, HOXA9, PRICKLE3, DDA1, CLTRN, BEST1, P2RX1, MAPK4, MTCH2, ETNK2, PLEC, PALM, PERM1, RAPGEF3, ZNF573, LGALS9B, ATRIP, ATP6V0E1, LNP1, CALD1, NETO2, KANK4, HMGN3, FLYWCH2, ABI3BP, ZNF440, GJB2, METTL25B, SLC35F6, ZNF581, P3H2, TMEM154, ZC3H10, CNKSR1, CPE, CNGB1, CDH5, MGLL, OAF, RARG, C11orf24, MAOB, GSK3A, TMEM101, FBF1, ADAMTS14, PTMS, NCOR2, CACNA1C, B3GNT3, TINAGL1, ZNF529, TNS2, TSPAN8, MAML3, MYLK3, SCNN1A, SLC25A43, TRABD2A, ZNF253, BICRA, NEGR1, BARX1, HGSNAT, POLA1, FAM111B, RPS3, FRAT1, ILF3, TMC5, PAICS, FAM120B, TMEM231, PRXL2B, MCU, CSRP1, CLTCL1, RYR2, MICALL1, RPL29, TNS1, PSD4, OSTC, OSGEPL1, SAMD4B, GPR87, POLD2, LGI3, RBP4, PSCA, ADGRL2, TMT1B, TNS4, TMT1A, LTO1, CITED4, VAMP1, NLRX1, WDR13, CHST13, SOX9, RAB26, FAM227A, ADAMTSL4, RPS9, EXOG, GALNT3, PITX1, MAP3K13, ZNF629, LUZP2, TNIP1, SLC10A3, LDAH, DCPH1, FHL1, RAP1GAP, SLC7A5, ADAM15, WASF2, PTMA, SLC25A36, P4HA3, MED19, MARCHF1, BIRC7, SLC35H1, SLC52A3, MYDGF, EEF2KMT, MRFAP1, NFE2, SPATA25, GGACT, GRK5, MICAL2, SRP9, AREG, HNRNPA1L3, DHFR, C1QTNF1, SHARPIN, CA13, NID1, NME2, SH2D2A, VDR, LDAF1, ZDHHC8, DUS4L, ZFTA, SIPA1, ELAPOR1, YBX2, EIF4A1, TOMM6, TLR4, HES2, MCCC2, MAZ, ZC3H6, HIPK2, ABLIM3, SLC6A9, ABCD1, NXPH4, PROSER3, TP53I11, LRP1, TMEM214, RPS25, ENTPD5, PEA15, EREG, FOSL1, CENPM, CCDC33, IQANK1, RCN1, SEMA5A, CCDC142, BDKRB2, TAF6, YIF1B, SLC25A6, TPBGL, SH2B1, MBNL3, IL7R, MLXIP, ZMAT5, NCAPD2, MARK2, TMEM259, EHD4, FURIN, FOXC2, GRIN3B, SFXN3, TBCE, KIAA1143, UBAP2, TMEM47, NDUFA11, CHMP3, SELENOP, MRPL30, HDDC3, RIMBP3, IRAK1, FOXQ1, NPY4R, CARD6, GTF3C5, MYH14, SLC3A2, POLR1G, TOX3, SMOX, SMPD4, CDCA7, TOR2A, POLDIP2, S100A16, NT5DC2, CHST10, NBPF3, NR6A1, LIMS1, ANKMY1, AMDHD1, RASSF5, CHST6, MARCHF8, CMBL, AGPAT1, FOXL1, LRRC20, NPNT, NCOA6, ANKRD49, LDLRAP1, SLC13A4, NPTX1, KREMEN1, CDC26, TOMM5, USF2, SH3BP4, BET1, MIEN1, TCTN2, ABCG2, PCED1A, ZNF512, BCL2, NDE1, RASGEF1B, CARD16, BNC2, THAP2, PEG10, PIGV, MED12L, CDK2AP1, HECTD3, LRP4, MLLT3, FNTB, LCP1, HSPA12A, CETN2, IFITM3, SEC31B, ZFP62, HPDL, ABHD14B, ARAF, SERTAD4, YDJC, LMAN1, ERGIC1, HTR1D, ZNF514, FOXF2, DEMA1, SLC25A23, ANGEL1, SMIM12, ASS1, PCDHGA1, ANK1, DNAJC22, ESPN, TP53I13, NRP2, DVL2, DCBLD1, DLL4, CCDC177, SPC24, GPATCH2L, IRS1, PRDX2, NR4A2, FAM219B, GAS2L1, MT1F, IMMP2L, DMTN, CFAP126, MT2A, UVSSA, HOXD8, TNFRSF6B, STS, MEIS1, ITPRIPL2, DKK1, UAP1L1, MLX, MTNAP1, PTOV1, APOBEC3C, MUC17, FOXF1, ATP1B3, CLU, PLPP5, FSTL3, MAVS, LRP3, MATN2, GATAD2A, ZNF562, AKT1, TNFRSF21, PTK2, MON1B, FSD1L, PPP6R1, UBE2V1, RPL37, R3HDM1, SYNE3, RPS26, ETHE1, ZNF385A, HPS6, SACK1F, P2RX3, WIPF2, MMP24, NONO, PLLP, ARID1A, FAM131A, ADM5, ZNF619, PAK6, ZNF860, MRM1, TCEA1, PRR13, FBRS, IL33R, NOG, ZNF219, DUSP19, SLC16A13, NADK2, LIX1L, VPS26C, NOL6, SIX5, SYT17, TNFRSF11B, DIAPH1, TM4SF19, ZNF816, IFNGR2, TCTN3, TLCD5, VPS39

Column: 13046_2022_2466_MOESM1_ESM.xlsx-Table_S12-Unnamed_2
Genes (20): WAC, RTL8C, PABPC1, BASP1, TUBA1B, GPR84, PPDPF, FLNA, TUBA1C, KLF5, EEF2, SMIM29, NOTCH2, SRP72, FTH1, IFITM3, HMGA1, SLC7A5, EPPK1, DAPK3
